Source: Rummagene, which extracts columns of genes from supplementary tables. Genes are given as human symbols even where the study used another organism, and not in the table's order.

Genes (58): ACHE, BCHE, BDNF, BMAL1, BMAL2, BMP1, BMP10, BMP15, BMP2, BMP2K, BMP3, BMP4, BMP5, BMP6, BMP7, BMP8A, BMP8B, BMPER, BMPR1A, BMPR1B, BMPR2, CHAT, CLOCK, CNTF, CNTFR, COLQ, GBX1, GBX2, IL6, IL6R, IL6ST, KLF16, KLF4, KLF7, LHX6, LHX8, LIF, LIFR, NGF, NGFR, NKX2-1, NPAS2, NR1D1, NR1D2, NTRK1, NTRK2, PCYT1A, PRIMA1, RORA, RORB, RORC, SLC18A3, SLC5A7, SMAD2, STAT1, STAT3, STAT5A, STAT5B
Column: media-1.xlsx-Table_S4-Table_S4_Genes_associated_with_ACh-production_and_cholinergic_regulation
Caption: Cerad score of 1–2; AD: 3–4; in accordance with the recommendation for binary division31–33 (**Table S1**)

Paper: PMC9934682
